Paper: PMC8861878
Gene lists read by software from the paper's tables and supplementary files (Rummagene). Names were converted to human gene symbols, whatever the organism studied; row order is not kept.

Column: v1.xml-Table_2-Enzyme
Genes (11): UGT1A9, UGT2B4, UGT1A1, CYP2C19, MTSS1, CDKN2A, UGT1A8, UGT1A6, OSBP2, UGT1A7, CYP1A2

Column: v1.xml-Table_3-Isozymes
Genes (6): CYP2C19, UGT2B7, CYP2B6, UGT1A1, UGT1A9, CYP2C9
